Gene lists read by software from the paper's tables and supplementary files (Rummagene). Names were converted to human gene symbols, whatever the organism studied; row order is not kept.

Genes (6): MGMT, KIDINS220, CD9, CISH, CHRM2, UHRF1
Column: mmc4.xlsx-Module_gene_list-V224

Genes (6): WNT5B, HCFC1, SLC8A1, DDIAS, NAE1, TYROBP
Column: mmc4.xlsx-Module_gene_list-V225

Genes (5): EDF1, PRPS1, GPR84, HEXB, SHTN1
Column: mmc4.xlsx-Module_gene_list-V226

Genes (5): ABCA13, PHB2, NDUFB3, LMO2, CHMP4A
Column: mmc4.xlsx-Module_gene_list-V228

Genes (5): ZNF211, TACC3, GNA15, DDT, LGALS3
Column: mmc4.xlsx-Module_gene_list-V229

Genes (5): PRPF8, SMARCAL1, APOBEC3A, SLC49A4, BCL11B
Column: mmc4.xlsx-Module_gene_list-V230

Paper: PMC11381778 (part 6 of 6)
